Paper: PMC4169643 (part 2 of 3)
Source: Rummagene, which extracts columns of genes from supplementary tables. Genes are given as human symbols even where the study used another organism, and not in the table's order.

Column: 13059_2014_426_MOESM4_ESM.xlsx-Table_S13-Unnamed_34
Genes (1512): AADAT, AAK1, ABCB7, ABCB8, ABCC12, ABCC9, ABCG8, ABHD16A, ABL1, ACACB, ACAD8, ACADL, ACBD5, ACCS, ACER3, ACO1, ACO2, ACP3, ACR, ACSL3, ACTA2, ACTB, ACTG1, ACTG2, ACTR3B, ACTR3C, ACTR8, ACVR1C, ACYP2, ADAM2, ADAM22, ADAMTS17, ADAMTSL1, ADAP2, ADARB1, ADGRE3, ADRB2, ADRM1, AFAP1L2, AFF3, AFG3L2, AFMID, AGAP1, AGBL1, AHDC1, AJM1, AKAP7, AKIP1, AKT1, AKT2, ALDH3A2, ALDH5A1, ALG1, ALG12, ALK, ALOX15, ALS2CL, AMACR, AMBRA1, AMOTL2, ANAPC1, ANAPC2, ANGEL1, ANK2, ANKAR, ANKDD1A, ANKRD24, ANKRD30BL, ANKRD34A, ANO1, ANO7, ANOS1, ANPEP, ANTXR2, ANXA4, AP1B1, AP2S1, APBA2, APIP, APMAP, APOL4, APOOL, ARFGEF3, ARFIP1, ARHGAP42, ARHGDIB, ARHGEF10L, ARHGEF17, ARHGEF18, ARHGEF26, ARHGEF3, ARHGEF33, ARL1, ARL13A, ARL2BP, ARL3, ARMC10, ARMC6, ARRB1, ARSI, ARVCF, ASCL4, ASH1L, ASTN2, ASXL2, ATAD1, ATAD3A, ATG14, ATG16L1, ATIC, ATP2C1, ATP2C2, ATP5PB, ATP6V0C, ATP6V0E2, ATP6V1B1, ATP9A, ATRAID, ATXN1, ATXN10, ATXN3, AUTS2, B2M, B3GALNT1, B3GNT2, B4GALT4, B4GALT6, B4GALT7, B9D1, BABAM2, BAG6, BBS5, BCAP29, BCKDK, BCL2L11, BCL6, BCLAF3, BEND4, BEST1, BLNK, BLTP1, BMPR1A, BMPR1B, BNIP3, BPTF, BRAF, BRD1, BRD10, BRD3, BRD9, BRINP3, BRSK2, BRWD1, BSG, BTAF1, BTBD8, C14orf180, C15orf40, C17orf100, C19orf18, C19orf47, C1QTNF3, C1orf116, C1orf162, C22orf31, C22orf42, C2CD3, C5, C5orf34, C6orf47, C7, C8orf33, C8orf34, C9orf72, CABP1, CACNA1D, CACNG4, CACYBP, CADM2, CADM4, CADPS2, CALD1, CAMK2G, CAPG, CAPN7, CAPN9, CAPNS1, CAPRIN2, CARS1, CARS2, CARTPT, CASC3, CASP6, CAVIN1, CBR4, CBX3, CCDC159, CCDC50, CCDC54, CCDC59, CCDC7, CCDC83, CCDC86, CCDC88A, CCDC92, CCN1, CCND3, CCNG1, CCNI, CCNT1, CCNT2, CCNYL1, CCS, CD302, CD74, CD81, CDAN1, CDC25C, CDC73, CDH15, CDH17, CDR2L, CEACAM20, CEACAM7, CELF6, CEP63, CEP83, CEP85L, CEPT1, CERS6, CFAP141, CFAP300, CFAP36, CFAP44, CFD, CFLAR, CHAF1A, CHCHD10, CHD4, CHD6, CHMP1A, CHRM3, CHRNA9, CHST12, CHSY1, CIART, CIITA, CIMIP2B, CISD3, CLDN18, CLN8, CLU, CMTM4, CMTM7, CMTM8, CNDP1, CNFN, CNN1, CNN2, CNNM2, CNOT1, CNPY3, CNTNAP2, COG8, COL4A4, COL4A5, COLQ, COMMD1, COMMD10, COMMD6, COQ8B, CORO1C, COX7A2L, CPLANE1, CPLANE2, CPLX1, CPNE4, CPSF6, CPTP, CRABP2, CRACR2B, CRELD1, CRIP1, CRIP2, CRIP3, CRLS1, CROT, CRY2, CRYBG3, CSGALNACT1, CSRNP1, CSTL1, CTDSP1, CTF1, CTSC, CTSS, CXADR, CYFIP1, CYP4B1, CYP4X1, CYRIA, D2HGDH, DBF4B, DCAF1, DCAF12, DCAF13, DCP2, DCTN1, DCXR, DDN, DDOST, DDX31, DDX5, DDX60, DECR1, DEF6, DELE1, DENND1A, DENND4A, DGKE, DHODH, DHRS12, DIAPH1, DIAPH2, DIP2B, DKKL1, DLG1, DLG2, DLG5, DMKN, DMRTC1, DMRTC1B, DMXL1, DNAH2, DNAJB6, DNAJC1, DNAJC13, DNAJC25, DOCK1, DOCK9, DOHH, DOP1B, DPCD, DPH6, DPM2, DPP10, DPP6, DPP8, DPY19L4, DRC8, DSCC1, DTD1, DTNB, DUS4L, DUSP1, DYNC2LI1, DYNLRB1, DZIP1L, DZIP3, E2F6, EBF1, ECHDC1, ECHS1, ECT2, EDF1, EED, EEF1A1, EEF1D, EEF2, EFHC1, EGR3, EHD2, EHF, EIF2AK2, EIF2S2, EIF4E3, EIF4G2, EIF4G3, ELAPOR2, ELK4, ELMOD3, EMC10, EMC3, EML4, ENDOD1, ENPP5, ENTPD5, ENTPD7, EP300, EPG5, EPHA5, EPHX2, EPOP, EPS15, EQTN, ERBB4, ERC1, ERCC4, ERCC6, ERCC6L2, ERG, ERGIC1, ERMP1, ERP44, ETFA, ETV1, EVPL, EXOSC2, EXPH5, EXT2, EYA1, EZR, FAM13B, FAM13C, FAM153A, FAM162B, FAM167B, FAM168B, FAM185A, FAM187B, FAM228A, FAM241A, FAM53A, FAM89B, FANCC, FARP1, FARS2, FARSA, FASN, FASTKD2, FBL, FBLN1, FBXL19, FBXL22, FBXO25, FBXO34, FBXO4, FBXW4, FCN2, FERRY3, FGD5, FGF11, FGF12, FH, FHDC1, FHL2, FIG4, FLNA, FLNB, FN1, FNDC3A, FOXA1, FOXC1, FOXO3, FOXP1, FOXP3, FRA10AC1, FRMPD3, FRY, FSIP1, FTH1, FUBP1, FUS, FXN, FXR2, G6PC3, GABARAP, GABRB3, GABRD, GALK2, GALNT10, GALNT16, GAREM2, GATA2, GATAD2B, GATD3, GBP7, GCFC2, GCG, GCNT2, GCNT4, GDF1, GDPD1, GEMIN4, GFM1, GFPT1, GFUS, GGCT, GGT6, GJA5, GLB1L2, GLB1L3, GLYATL2, GLYCTK, GMPR, GNA15, GNG10, GNGT1, GNL2, GNLY, GNPAT, GOLGB1, GOLT1A, GPATCH11, GPATCH2L, GPHA2, GPR107, GPR108, GPR160, GPR45, GPX7, GRAMD1A, GRAMD1C, GRB7, GREB1, GRHPR, GRID2IP, GRIN2B, GRIN3A, GRIP1, GRPR, GRXCR2, GSDMD, GSE1, GSR, GTF2F1, GULP1, GUSB, H2BC18, H2BC21, H3-3B, H3C15, H4C14, H6PD, HACL1, HAPLN3, HBG2, HBS1L, HCFC1, HCST, HDAC5, HDAC8, HECTD4, HELZ, HERPUD2, HEXIM1, HEY1, HFE, HFM1, HHIPL1, HIP1R, HIPK4, HLA-A, HLA-B, HLA-C, HLA-DRB5, HMBOX1, HMGN1, HNRNPA2B1, HNRNPF, HNRNPM, HOMER2, HOOK1, HOOK3, HOXA13, HOXB13, HOXD10, HOXD11, HPRT1, HPS1, HPSE2, HPX, HRH2, HSD17B4, HSF4, HSF5, HSFX2, HSP90AB1, HSPA12B, HSPA14, HSPA1B, HTR3B, HYAL2, HYDIN, IBA57, IDH2, IFIT3, IFITM2, IFT52, IGLON5, IGSF5, IGSF9B, IKZF2, IL11, IL17RB, IL31RA, IL32, IL40, ING1, ING5, INHBB, INPP4A, INSL6, INSR, INTS3, INTS5, INTS8, IPPK, IQCN, IQSEC1, ISCA2, ITCH, ITFG1, ITPA, ITPR2, ITSN2, IZUMO1R, JADE1, JAKMIP3, JMY, JOSD1, JUNB, JUND, KANK2, KANSL1, KAZN, KBTBD11, KCNG3, KCNMB3, KCNN4, KCNS3, KDELR1, KDM4E, KDM6B, KIAA0753, KIAA1328, KIAA1671, KIAA2013, KIF1C, KIF27, KIFBP, KIZ, KLC2, KLF15, KLF16, KLHL2, KLHL29, KLHL5, KLK1, KLK2, KLK3, KLK4, KMT2C, KMT5A, KRTCAP3, KYAT1, KYAT3, LACC1, LAMC1, LARP4B, LCOR, LEPROTL1, LIG3, LIMA1, LIMCH1, LIN37, LPIN1, LRATD1, LRBA, LRP11, LRPPRC, LRRC37A2, LRRC37A3, LRRC56, LRRC61, LRRK1, LSR, LTAP1, LTBR, LUC7L3, LY75, LY96, LYPLA1, LYPLAL1, MAFF, MAGED1, MALT1, MAMSTR, MAP2K5, MAP3K11, MAP3K12, MAP4K3, MAPK10, MAPK7, MAPKAPK3, MARVELD3, MAST4, MATR3, MBD1, MBOAT1, MBTPS2, MCC, MCCC1, MCFD2, MCM9, MCUR1, MDN1, MECOM, MED25, MED28, MEGF6, MELTF, METAP2, METTL13, METTL15, METTL21A, METTL22, MGA, MGAM, MIA2, MICAL2, MICALL1, MICU1, MICU3, MIEN1, MIMS1, MIPOL1, MIS18A, MLLT6, MMP20, MNAT1, MORN1, MPND, MPPED2, MPV17, MRE11, MRPL21, MRPL23, MRPS10, MRPS18A, MRPS22, MS4A10, MS4A18, MT-ATP6, MT-CO1, MT-CO3, MT-CYB, MT-ND1, MT-ND2, MT-ND3, MT-ND4, MT-ND4L, MT-ND5, MT-ND6, MTA3, MTCH2, MTG1, MTHFD2, MTMR4, MTO1, MUC12, MUC20, MUC3A, MUSK, MXRA7, MXRA8, MYC, MYH11, MYH3, MYL4, MYL6, MYL9, MYO5A, MYOF, MYOZ1, N4BP1, N4BP2, NAALADL2, NADSYN1, NAP1L1, NARF, NARS1, NASP, NAT14, NAV3, NBEA, NBPF8, NCAPD3, NCKAP1, NCOA1, NCOA3, NCOR2, NDRG1, NDRG4, NDUFB5, NDUFS1, NDUFS2, NDUFS4, NECAP2, NEDD4, NEFH, NEIL2, NEK11, NELFB, NFAM1, NFATC3, NFIX, NFU1, NHEJ1, NICN1, NIT2, NKX2-2, NKX3-1, NME4, NOP2, NOTCH2, NOXRED1, NPAT, NPEPPS, NPHP1, NPLOC4, NPR3, NPTXR, NR2F2, NRIP3, NSMCE2, NSUN2, NT5C, NT5C1B-RDH14, NT5C2, NTRK3, NUAK1, NUDT4, NUP107, NUP153, OPHN1, OPTN, OR2T10, OR51E2, ORAI3, ORM1, ORMDL1, ORMDL3, OSER1, OTUD6B, OTULIN, P2RX1, P2RY2, P3H3, P4HA1, PAAF1, PABIR3, PALD1, PALM2AKAP2, PALM3, PAM, PAPLN, PAQR6, PAQR7, PARD3, PARD3B, PARL, PARP14, PARP8, PATL2, PAWR, PBX3, PBXIP1, PCBP1, PCBP2, PCDH10, PCDH12, PCDH18, PCDHB11, PCDHB3, PCF11, PCMTD1, PCNX4, PCSK7, PDCD10, PDCD6IP, PDCD7, PDE1A, PDE1C, PDE3B, PDE4D, PDE4DIP, PDE8B, PDLIM5, PDS5A, PDXDC1, PDZD11, PDZD8, PDZRN3, PELI3, PER2, PER3, PFAS, PFKFB1, PFKFB3, PFKM, PGR, PHKB, PHRF1, PIAS3, PIBF1, PICK1, PIGX, PIGZ, PIK3R1, PIP4P2, PITPNM3, PKD1, PKDREJ, PKP4, PLA1A, PLA2G2A, PLA2G7, PLCB1, PLCB4, PLCH1, PLCH2, PLD4, PLEKHB2, PLEKHG7, PLEKHM1, PLEKHM3, PLGRKT, PLPP1, PLPP2, PLPP4, PLXNB2, PM20D2, PMPCA, PMVK, PODN, POLA2, POLE4, POLR2F, POLR2J2, POTEC, POTEG, PP2D1, PPA2, PPARGC1A, PPDPF, PPFIA2, PPFIBP2, PPIL4, PPIL6, PPM1G, PPP1R12B, PPP1R13B, PPP1R1B, PPP1R21, PPP2R2D, PPP3CA, PPP4R1, PPP4R3B, PPP5C, PPRC1, PRAC1, PRAC2, PRDM16, PRDX2, PRDX4, PRIM2, PRKCD, PRKCE, PRKDC, PRKRIP1, PROM2, PRPF3, PRR16, PRSS23, PRUNE2, PRX, PSD3, PSEN1, PSENEN, PSMA4, PSMB2, PSMD11, PSME4, PSMG4, PSPN, PTBP3, PTEN, PTGES2, PTGIR, PTGR2, PTK6, PTMS, PTPN20, PTPRK, PTPRM, PTS, PUDP, PXDN, PYCR3, PYROXD2, QRICH2, R3HDML, RAB10, RAB41, RAB6C, RAB7A, RAB9A, RABL6, RACK1, RAD17, RALGPS1, RANBP2, RANBP3, RAPGEF1, RARB, RASL12, RASSF7, RBL2, RBM14-RBM4, RBM25, RBM42, RBMS3, RCOR3, RDH11, RECQL4, RERE, RETREG1, REXO1, RFFL, RFPL1, RFTN1, RFWD3, RGPD5, RGPD6, RGS5, RHAG, RHBDD2, RHPN2, RIC1, RIF1, RILPL2, RLN1, RMDN3, RNF11, RNF126, RNF139, RNF14, RNF144B, RNF207, RNF40, RNF6, RNLS, ROCK2, RORC, RPL13, RPL13A, RPL18A, RPL23, RPL26L1, RPL28, RPL3, RPL30, RPL32, RPL35, RPL38, RPL39, RPL4, RPL9, RPLP0, RPLP1, RPP14, RPRD2, RPS11, RPS15, RPS15A, RPS18, RPS19, RPS19BP1, RPS20, RPS28, RPS3, RPS3A, RPS6, RREB1, RRP7A, RSPO1, RTN1, RTN4, RUFY1, RUFY2, RUNX2, RXRB, SACK1D, SACK1H, SAMD13, SAMD5, SAMD8, SASH1, SCAF1, SCAMP1, SCARA3, SCARB1, SCGB2A2, SCMH1, SCRN2, SDC2, SDF4, SDHA, SEC16A, SEC22A, SEC22B, SEC63, SECISBP2L, SECTM1, SELENOW, SEMA4B, SEMA6A, SENP7, SERGEF, SERINC5, SERPINF2, SETD1B, SETX, SF3A2, SF3B3, SFTA2, SGCD, SGCG, SGSM2, SH2D4A, SH3D19, SH3PXD2A, SHANK2, SHANK3, SHBG, SHISA9, SHLD1, SHMT1, SHROOM2, SIL1, SIPA1L3, SIRAL1, SIRT2, SIRT6, SLC12A2, SLC12A7, SLC14A2, SLC16A10, SLC16A5, SLC16A8, SLC19A2, SLC22A23, SLC22A5, SLC25A25, SLC25A42, SLC25A43, SLC25A48, SLC25A6, SLC28A2, SLC29A1, SLC30A3, SLC30A4, SLC33A2, SLC35A3, SLC35D1, SLC35D2, SLC35F4, SLC35F5, SLC36A1, SLC36A4, SLC37A1, SLC37A3, SLC38A11, SLC38A9, SLC39A10, SLC39A11, SLC41A1, SLC45A2, SLC45A3, SLC49A4, SLC4A10, SLC4A5, SLC66A2, SLC6A16, SLC7A1, SLC9A4, SLC9A5, SLCO5A1, SLFN11, SLFN12, SLX9, SMAD5, SMAD6, SMARCA4, SMCO4, SMG1, SMG5, SMS, SMUG1, SMURF2, SMYD3, SMYD4, SNAPC3, SNRPN, SNX2, SOBP, SOCS5, SOD2, SOD3, SORCS2, SORD, SORT1, SP8, SPA17, SPATA45, SPATA9, SPCS1, SPECC1, SPG21, SPICE1, SPIRE1, SPON2, SPOPL, SPRYD7, SPTBN1, SREBF2, SRGAP2, SRPRA, SRSF7, SS18L2, SSBP2, SSR2, STAT2, STAT5B, STEAP2, STK3, STK39, STOM, STRN, STX17, STX8, STXBP6, SUCLG2, SUPT20H, SUPV3L1, SVIL, SYCP2L, SYNCRIP, SYNE3, SYNJ2, SYNM, SYNPO2L, SYT17, SYT3, SYT7, SYTL2, TAGLN, TAMM41, TANC1, TANC2, TBC1D12, TBC1D24, TBC1D30, TBC1D8B, TBCEL, TBL1Y, TBP, TCEA1, TCEANC, TCF12, TCTN2, TDRP, TEDC1, TEF, TEFM, TENM1, TET2, TGM4, TGOLN2, THADA, THEM4, THOC5, THSD7A, TIA1, TIE1, TIMM10, TJP2, TLCD3A, TMBIM4, TMBIM6, TMC5, TMCC3, TMED4, TMEM106A, TMEM178A, TMEM184A, TMEM184B, TMEM185A, TMEM242, TMEM255B, TMEM268, TMEM39A, TMEM43, TMEM45A, TMEM45B, TMEM50B, TMEM59, TMEM87A, TMF1, TMIE, TMPRSS2, TMSB4X, TMSB4Y, TMTC4, TNFAIP1, TNFRSF14, TNFRSF19, TNFRSF8, TNFSF10, TNRC18, TNRC6C, TNS1, TNS2, TOMM70, TOPBP1, TOR1B, TP53, TP53I13, TP53INP1, TPCN2, TPM2, TPM4, TPO, TPT1, TRAF4, TRAP1, TRIB2, TRIB3, TRIM2, TRIM3, TRIM35, TRIM37, TRIM5, TRIM58, TRIM59, TRIM6-TRIM34, TRIM68, TRIP11, TRMT2B, TRMT61B, TRNT1, TRO, TRPC4AP, TRPM7, TRPV1, TSC22D1, TSHZ2, TSLIG2, TSPAN1, TSPAN15, TSPAN9, TSPO, TSSK3, TTC12, TTC23, TTC39B, TTC8, TTI1, TTLL12, TUBB6, TUBGCP6, TULP4, TUSC3, TXNL4B, TYW2, UBA52, UBAP2L, UBB, UBC, UBE2E1, UBE2E3, UBE2F, UBE2L3, UBE2N, UBE2V1, UBE2W, UBE2Z, UBE3A, UBE4B, UBR1, UBR2, UBTF, UFD1, UNC45B, UNC5C, UPK3A, UQCR10, URB1, USP13, USP24, USP25, USP28, USP32, USP40, USP54, USP9Y, UTRN, UTY, UVSSA, VAX2, VEGFA, VIPAS39, VIRMA, VMP1, VPREB3, VPS29, VPS37A, VPS37C, VPS39, VPS45, VWA1, VWA2, VWA5B1, WAPL, WASHC1, WDPCP, WDR25, WDR62, WDR73, WDR75, WDR81, WDTC1, WHAMM, WWOX, XK, XKR8, XPA, XPO1, XPO7, XYLB, YBEY, YDJC, YEATS4, YTHDF1, ZBTB11, ZBTB5, ZCCHC17, ZCWPW2, ZDHHC1, ZDHHC12, ZDHHC23, ZDHHC6, ZFAT, ZFHX3, ZFP3, ZFP37, ZIC5, ZKSCAN1, ZMYM2, ZMYND8, ZNF212, ZNF26, ZNF264, ZNF276, ZNF280D, ZNF292, ZNF322, ZNF334, ZNF33A, ZNF407, ZNF432, ZNF446, ZNF485, ZNF519, ZNF543, ZNF544, ZNF546, ZNF550, ZNF572, ZNF587, ZNF589, ZNF594, ZNF595, ZNF596, ZNF606, ZNF613, ZNF615, ZNF618, ZNF628, ZNF652, ZNF668, ZNF678, ZNF680, ZNF696, ZNF704, ZNF705G, ZNF71, ZNF710, ZNF736, ZNF765, ZNF782, ZNF783, ZNF814, ZNF84, ZNF843, ZNG1A, ZNG1E, ZNG1F, ZNRD2, ZSCAN25, ZYG11A

Column: 13059_2014_426_MOESM4_ESM.xlsx-Table_S13-Unnamed_35
Genes (1325): AARS1, ABAT, ABCA4, ABCB4, ABCC11, ABCC4, ABCG5, ABL1, ACACA, ACACB, ACAD11, ACAD8, ACAT1, ACCS, ACER3, ACOT9, ACP3, ACR, ACRV1, ACSL5, ACSL6, ACTB, ACTG1, ACTR3B, ACTR8, ADAM11, ADAMTS17, ADAMTS4, ADAT1, ADCY5, ADGRB1, ADI1, ADRM1, ADSS1, AFG3L2, AHNAK2, AJM1, AKNA, AKT2, ALOXE3, ALS2CL, AMBP, AMD1, AMH, ANK2, ANKDD1A, ANKH, ANKK1, ANKRD11, ANKRD12, ANKRD24, ANKRD30BL, ANKRD40, ANKRD50, ANO1, ANO4, ANTXR2, ANXA10, ANXA4, ANXA5, AOPEP, APIP, APOBR, APOL3, AQP9, ARFGEF2, ARFGEF3, ARHGAP19, ARHGAP20, ARHGAP24, ARHGAP27, ARHGAP31, ARHGAP42, ARHGDIA, ARHGEF10, ARHGEF17, ARHGEF18, ARHGEF38, ARL13A, ARL15, ARL17A, ARLN, ARMC5, ARMC6, ARMC7, ARMC9, ARMH4, ASB8, ASH1L, ASXL2, ATAD3C, ATAD5, ATE1, ATF1, ATF4, ATG101, ATG14, ATG16L1, ATP2A3, ATP5PB, ATP6V0A2, ATP6V0C, ATP6V1B1, ATRAID, ATXN1, ATXN3, AURKC, AUTS2, B2M, B3GALT6, B3GAT1, B3GNT2, B3GNT6, B4GALT1, B4GALT7, BACE2, BAD, BAG6, BAIAP2L2, BBX, BCAP29, BCL2L11, BCL7C, BEGAIN, BLNK, BMP6, BMPR1A, BMPR1B, BNIP3, BRWD1, BSDC1, BTBD8, BTF3, BTG3, BTRC, C11orf16, C11orf24, C16orf89, C19orf18, C19orf47, C1QTNF12, C1QTNF3, C1orf116, C1orf162, C1orf198, C21orf58, C22orf23, C2orf42, C5, C5orf34, C6orf47, C8orf33, CACNG1, CALM3, CAMK2A, CAMLG, CAPN7, CAPS, CAPZB, CASP8, CASR, CCDC112, CCDC116, CCDC134, CCDC144A, CCDC148, CCDC149, CCDC191, CCDC32, CCDC50, CCDC59, CCDC7, CCDC8, CCDC88C, CCND3, CCNI, CCNT1, CCNT2, CCNY, CD151, CD37, CD4, CD6, CD74, CD79A, CD9, CDC25B, CDC27, CDC42BPB, CDC42EP2, CDC50B, CDIP1, CDK5R1, CDYL2, CEACAM6, CELF4, CELSR1, CEP89, CERS6, CFAP141, CFAP206, CFAP276, CFAP44, CFAP53, CFAP69, CFAP77, CGAS, CHCHD10, CHD4, CHDH, CHMP1A, CHMP7, CHN1, CHRM3, CHRM4, CHRNA5, CHST12, CHSY1, CIB4, CISD3, CITED1, CLASP1, CLDN18, CLIP3, CLU, CMSS1, CMTM4, CMTM7, CMTM8, CNTNAP2, CNTNAP3B, COG1, COL26A1, COL4A5, COLQ, COMMD10, COMT, COPS2, COQ6, COX7A2L, CPA6, CPLANE1, CPLX1, CPS1, CPSF6, CPT1A, CRABP2, CRACR2B, CREB1, CRIP1, CRIP2, CRLS1, CRYBB3, CSF1R, CSGALNACT1, CTNNA1, CTNNA3, CUBN, CWC22, CXADR, CYB5R2, CYC1, CYP2R1, CYP3A5, CYP3A7, CYP46A1, CYP4B1, CYP4X1, CYSTM1, DCAF12, DCP2, DCTN1, DCUN1D1, DDOST, DDX56, DEAF1, DENND2D, DEUP1, DEXI, DGKD, DHCR7, DHFR, DHRS4, DHX15, DHX35, DIO2, DLG2, DMGDH, DMRTC1, DNAH1, DNAH2, DNAJC10, DNAL1, DNAL4, DNASE2B, DNM3, DOCK3, DOCK6, DPCD, DPF1, DPP6, DRD4, DSCAM, DTWD2, DTYMK, DUS4L, DUSP1, DYNLRB1, DYNLT2, DYRK1B, DZIP1L, E2F3, E2F6, ECHDC2, EEF1A1, EEF1D, EEF2, EEFSEC, EFCAB13, EHBP1, EHBP1L1, EHF, EHMT1, EIF2B5, EIF4E3, EIF4G2, EIF4G3, ELK4, ELMO2, ELMOD3, ELOVL2, ELOVL4, ELOVL7, EMC7, EML4, ENOX2, ENTPD5, ENTREP2, EOGT, EPHA6, EPN2, ERCC6L2, ERG, ERH, ERMP1, ERP27, ESRP1, ESRRB, ESS2, ETFBKMT, ETFDH, ETV1, ETV2, EXOC6B, EXT2, EYA1, EYA3, FAAP20, FAM153A, FAM174B, FAM184B, FAM187B, FAM216A, FAM222B, FAM228A, FAM53A, FANCC, FAP, FAT2, FAT3, FBXL13, FBXL18, FBXL19, FBXO25, FBXO33, FBXO34, FBXW12, FBXW2, FBXW4, FCER1G, FCN2, FECH, FGF10, FHDC1, FHIP1A, FHL2, FITM2, FLT4, FN1, FNDC1, FNDC3B, FOXA1, FOXB2, FOXK2, FOXO3, FOXO6, FOXP1, FRMPD2, FRY, FSIP2, FSTL3, FUT2, FXR2, FXYD3, FZD4, FZD6, FZR1, GABARAP, GABPB1, GABRR1, GAL3ST2, GALK1, GALM, GALNT14, GALNT9, GALR1, GAPVD1, GATA1, GATA3, GATAD2B, GBP4, GCC2, GCFC2, GCG, GCHFR, GCNT4, GEMIN4, GFM1, GFPT1, GGCT, GIT1, GJB1, GLB1L3, GLRX2, GLYATL1, GMCL1, GMDS, GNPDA1, GPATCH8, GPR107, GPR157, GPR75, GPRC5B, GRB7, GREB1, GRIA1, GRID2IP, GRIN2D, GRIN3A, GRIP1, GRM3, GSDMB, GSDMD, GSE1, GSN, GTF2F1, GTPBP1, GUCA1B, GXYLT1, GZMB, H2BC21, H3C14, H3C15, H4C14, H4C15, HAAO, HACL1, HADH, HADHA, HBG2, HDAC5, HDLBP, HECTD4, HEMK2, HERC1, HERPUD2, HEXIM2, HFE, HFM1, HIPK4, HKDC1, HLA-A, HLA-B, HLA-C, HLA-DRB1, HMGN1, HNRNPH1, HNRNPM, HOMER2, HOXA13, HOXD8, HOXD9, HP, HPS1, HPSE2, HPX, HRAS, HSD11B2, HSD17B6, HSDL2, HSFX1, HSFX2, HSP90AB1, HSPA1A, HSPBAP1, HTR3A, HYDIN, IBTK, ICE1, ICMT, IDH2, IFT172, IGHMBP2, IGSF5, IGSF9B, IL12RB1, IL17RB, IL17REL, IL23A, IL5RA, IL7, IMMP2L, INPP5D, INPP5E, INTS4, INTS9, IP6K1, IPO8, IPPK, IQCK, IQCN, IQSEC1, IRS2, ISL1, ISOC2, ISX, ITCH, ITFG1, ITGB6, ITSN2, IZUMO1R, IZUMO2, JADE1, JAK2, JAKMIP3, JMJD6, JOSD2, JPT1, JRKL, JUND, KALRN, KANSL1, KANSL1L, KASH5, KAT8, KAZN, KBTBD11, KCNG3, KCNIP3, KCNK3, KCNK7, KCNS3, KDM4E, KDM6B, KIAA0319, KIAA0753, KIF26B, KISS1, KIZ, KLB, KLC2, KLF12, KLF15, KLF16, KLF4, KLF5, KLHL29, KLHL5, KLK15, KLK2, KLK3, KMT5A, KPNA4, KPNB1, KREMEN1, KRTDAP, L3MBTL1, LAMTOR4, LARP4B, LCLAT1, LCTL, LDAH, LDLR, LEKR1, LEPROTL1, LHFPL2, LIG3, LIMS1, LIN37, LINGO4, LIPE, LIPJ, LPAR1, LPP, LRIG2, LRPPRC, LRRC14, LRRC37A3, LRRC56, LRRC69, LRRC74A, LRRC9, LRRCC1, LRRK1, LSAMP, LSR, LTAP1, LTBP2, LTBP4, LY6G5C, LYPD5, LYPLA1, LYZ, M1AP, MAFF, MAGEA9B, MAGEB17, MAGI1, MAJIN, MAMDC2, MAP2, MAP3K5, MAP4K5, MAP6D1, MAP7, MAPK10, MAPK8IP1, MASTL, MATN2, MBTPS2, MCAT, MCF2L2, MCFD2, MDN1, MED15, MED16, MED4, METTL2A, MFGE8, MGP, MIA2, MICAL2, MICALL1, MICU2, MIEN1, MIER1, MIER2, MINPP1, MIPEP, MIPOL1, MLEC, MLLT1, MLLT6, MLNR, MMP25, MMRN2, MND1, MNT, MOB3B, MORN1, MRE11, MRNIP, MROH2B, MRPL10, MRPL11, MRPL3, MRPL50, MRPL58, MRPS14, MRPS18A, MS4A10, MT-ATP6, MT-CO1, MT-CO2, MT-CO3, MT-CYB, MT-ND1, MT-ND2, MT-ND3, MT-ND4, MT-ND4L, MT-ND5, MT-ND6, MTCL3, MTHFD2, MTMR7, MUC12, MUC3A, MUC4, MUCL3, MYADM, MYBBP1A, MYC, MYH11, MYH7B, MYO10, MYOF, MYOZ1, NADSYN1, NAPEPLD, NARS2, NAT14, NAV3, NBPF8, NCBP2, NCKAP1, NCKAP5, NCOR2, NDRG4, NDST2, NDUFAB1, NDUFB2, NEB, NEDD4L, NEFH, NEK11, NFE2L3, NFIB, NFIX, NFKBID, NFRKB, NFU1, NIPA2, NIT2, NKX2-6, NKX3-1, NLRP6, NME4, NOC3L, NOL3, NOLC1, NOMO2, NOP2, NOP53, NOTCH2, NOXRED1, NPM2, NPR2, NR4A1, NR5A2, NRXN1, NT5C1B, NTN1, NTNG2, NUAK1, NUCKS1, NUDCD2, NUDT10, NUDT17, NUMB, NUMBL, NUP210, OAZ1, OBSCN, OPHN1, OR2T27, OR2T8, OR4F17, OR51E1, OR51E2, ORAI3, ORMDL1, OSBPL2, OSBPL9, P4HA1, PAK2, PAOX, PAPSS2, PAQR6, PARP1, PARP6, PARVB, PAX3, PAX5, PBX3, PBXIP1, PCBD2, PCBP3, PCDH12, PCDHB12, PCDHB7, PCDHGA8, PCF11, PCMT1, PCNX2, PCNX4, PCP4, PDCD7, PDE4DIP, PDLIM5, PDXDC1, PER3, PEX11G, PEX5L, PFKFB1, PHACTR1, PHC3, PHF12, PHKB, PHLPP2, PHPT1, PHYHD1, PIEZO1, PIEZO2, PIGZ, PIK3C2B, PIK3C2G, PIP4P2, PIP5KL1, PITPNM3, PKDCC, PLA2G12A, PLA2G2A, PLA2G7, PLAUR, PLCB3, PLCH2, PLEKHB2, PLEKHG4, PLEKHG7, PLEKHO1, PLG, PLGRKT, PLLP, PLPP1, PLPP4, PLXNC1, PMVK, POC1A, POC5, PODXL, POGLUT3, POLDIP2, POLG2, POLR2F, POLR3C, POR, POTEG, POTEM, PPA2, PPARD, PPDPF, PPFIA1, PPIL4, PPM1E, PPM1G, PPM1L, PPM1M, PPP1CB, PPP1R12C, PPP1R13B, PPP1R14D, PPP1R3F, PPP1R42, PPP2R3A, PPP4R3B, PRAC1, PRAC2, PRELID3A, PRF1, PRKCQ, PROM2, PROP1, PRPSAP1, PRPSAP2, PRRC2A, PRRC2B, PRRT3, PRX, PSCA, PSENEN, PSIP1, PSPN, PTDSS1, PTEN, PTGES2, PTGES3, PTGIS, PTHLH, PTK6, PTOV1, PTPN6, PTPRN2, PUDP, PXDN, PXDNL, PYROXD2, QRFP, RAB13, RAB38, RAB41, RAB6B, RAB8A, RAB9A, RABL6, RACK1, RAD17, RAD21, RAD23B, RAD51, RADIL, RAMP1, RANGRF, RAPGEFL1, RARB, RARRES2, RB1, RBCK1, RBL2, REEP1, RETSAT, REV3L, REXO1, RFFL, RFPL1, RGPD2, RGS4, RHBDD1, RHOH, RHPN2, RIC1, RIGI, RILPL2, RINL, RIOX2, RLN1, RNF112, RNF135, RNF139, RNF14, RNF168, RNF43, RNLS, ROBO2, ROCK2, RORA, RPL24, RPL26L1, RPL27, RPL3, RPL35, RPL39L, RPL5, RPL7, RPRD1B, RPRD2, RPS28, RPS4X, RSAD1, RUFY4, RYBP, SACK1B, SAMD5, SAPCD2, SARAF, SASH1, SATL1, SCAF4, SCAPER, SCFD1, SCN1B, SCNN1G, SCO1, SEC16A, SEC22B, SEC62, SEC63, SEMA6A, SERINC2, SERINC5, SERPINA1, SERPINF1, SERPINF2, SESN2, SETD1B, SETD6, SGCD, SGCG, SH2D4A, SH3D19, SH3GL1, SH3GL2, SH3KBP1, SH3RF1, SH3RF2, SH3TC2, SHANK2, SHBG, SHCBP1L, SHISA8, SHISAL2A, SHOC1, SHPK, SIGLEC15, SIM2, SIRAL1, SIRAL2, SIRT2, SIRT6, SIRT7, SIX4, SKOR1, SLC12A8, SLC14A1, SLC16A8, SLC18A2, SLC1A7, SLC23A3, SLC25A25, SLC25A42, SLC25A45, SLC25A5, SLC25A6, SLC27A5, SLC30A3, SLC30A4, SLC35E3, SLC35E4, SLC38A11, SLC41A1, SLC44A4, SLC45A3, SLC47A2, SLC49A4, SLC4A11, SLC4A5, SLC52A1, SLC60A1, SLC6A16, SLC71A1, SLC9A7, SLCO5A1, SLCO6A1, SLF2, SLFN11, SLFN12, SLX9, SMAD2, SMAD4, SMAD9, SMCR8, SMG5, SMOC2, SMS, SMTNL1, SNAP91, SNRNP200, SNX1, SNX24, SOBP, SOS1, SPACA6, SPATA13, SPATA24, SPATA45, SPATA9, SPG21, SPICE1, SPINK4, SPON2, SPOUT1, SPRYD7, SPTBN1, SPTBN2, SQLE, SRBD1, SRGAP2, SRPRA, SRSF4, SSR2, STAMBP, STAP2, STARD3, STARD9, STAT5A, STK24, STK3, STMN4, STN1, STON1, STON2, STXBP6, SULF2, SULT1C4, SUPT20H, SUSD6, SUV39H2, SYCE2, SYNGR2, SYNM, SYNPO2L, SYT1, SYT17, SYT2, SYTL2, TAF2, TAF7, TANC1, TANC2, TARBP1, TARS3, TASL, TBC1D12, TBC1D24, TBC1D30, TBX3, TCEA1, TCF12, TDRD1, TDRD6, TDRP, TECTA, TEN1, TENM2, TERF1, TEX19, TFCP2, TFPT, TGFA, TGFBRAP1, THADA, THAP1, THBS1, THOC5, THUMPD2, TIA1, TJP2, TK1, TKT, TLCD3A, TMC5, TMC6, TMED8, TMEM102, TMEM106B, TMEM114, TMEM156, TMEM184A, TMEM184B, TMEM185A, TMEM187, TMEM190, TMEM255B, TMEM41B, TMEM63A, TMEM67, TMEM79, TMEM87A, TMEM9B, TMIE, TMPRSS2, TMSB4Y, TNFAIP2, TNFAIP8, TNFSF15, TOB2, TOM1L2, TOMM70, TOP1MT, TOR1A, TOR4A, TOX2, TOX3, TP53, TPD52, TPPP, TPRG1L, TPRKB, TRAF3IP3, TRAPPC2, TRIM22, TRIM25, TRIM3, TRIM5, TRIM58, TRIP10, TRIP11, TRMT2B, TRO, TRPC7, TSC22D3, TSHB, TSHZ1, TSHZ2, TSLIG2, TSPAN15, TSPEAR, TSSC4, TTC23, TTC39A, TTC6, TTLL12, TTLL3, TTLL7, TTYH2, TUBB6, TULP4, TWIST1, TYW1, TYW2, UBAC1, UBC, UBE2D2, UBE2E1, UBE2E3, UBE2L3, UBE2N, UBE4B, UBQLN4, UBR1, UBR2, UBR4, UBXN6, UEVLD, UGCG, UHRF2, UNC13C, UNC45B, UNC5C, UNC5D, URB1, USP20, USP31, USP45, USP50, USP54, USP6, USP9Y, UTP20, UVSSA, VAX2, VDAC2, VIPAS39, VMP1, VPREB3, VPS35, VPS39, VPS4A, VPS9D1, VRK1, VSNL1, VSTM2L, VWA2, WAPL, WASHC1, WDFY2, WDR43, WDR81, WDR89, WDSUB1, WHAMM, WNT1, WNT5B, WWC3, XBP1, XDH, XIRP1, XKR9, XRRA1, XYLT1, YAP1, YWHAQ, ZBED4, ZBTB42, ZBTB43, ZBTB5, ZC3H12B, ZCWPW2, ZER1, ZFAND2A, ZFAT, ZFHX3, ZIC2, ZMYND19, ZNF180, ZNF2, ZNF212, ZNF232, ZNF311, ZNF318, ZNF331, ZNF334, ZNF410, ZNF417, ZNF43, ZNF445, ZNF487, ZNF510, ZNF565, ZNF587, ZNF606, ZNF614, ZNF618, ZNF628, ZNF629, ZNF638, ZNF646, ZNF652, ZNF680, ZNF704, ZNF705D, ZNF705G, ZNF710, ZNF778, ZNF780B, ZNF782, ZNF783, ZNF8, ZNF814, ZNF831, ZNF835, ZNG1E, ZSCAN21, ZSWIM6, ZUP1
